Paper: PMC11519383 (part 1 of 3)
Source: Rummagene, which extracts columns of genes from supplementary tables. Genes are given as human symbols even where the study used another organism, and not in the table's order.

Column: 41467_2024_53295_MOESM4_ESM.xlsx-DA_in_RT-_vs_RT_FB-Unnamed_8
Genes (103): NT5DC3, NUMA1, DRC10, SLIT3, PDLIM5, RAB18, PRKCH, CHN2, TRABD2B, ICE1, ARAP1, KLHL29, GUCY2F, PXDNL, SMIM31, TMEM170B, YAE1, THBS1, AJAP1, IVL, AGO2, DACH1, PPM1L, MKLN1, EFNA5, HMSD, MEIS2, HOXA6, MATN2, SPG7, CACNA2D3, ARHGEF19, ONECUT2, GNA12, MIPEP, GUCY1A2, IPPK, CREB5, PPARGC1A, ANGPT1, WDR11, GFRA1, NDUFA12, LRRC4C, TBX15, APLN, SNTG1, DCDC1, HECW2, DMRTB1, AMOTL2, TP53I11, EVC, HTRA3, NAV1, FRMD4A, WDR27, TMCO5A, HOXA5, ACTN2, HOXA9, CIMIP1, KLHL5, ADAMTSL1, GRIK2, SIN3B, ACTL7B, DIO2, IGSF9B, GATB, FBXO32, HOXA3, KIF13B, SHISA9, APBA2, NPSR1, MFAP5, IL4R, C6orf118, HS1BP3, GABRG3, CCDC39, NTRK2, ZNF608, LCE1F, HOXA10, CYRIB, EHMT1, IL17B, CELF2, ACKR3, TRPC5, TENM4, HTR7, MPPED2, MLLT3, SIM1, CRISPLD2, PAG1, USP36, HLX, SHOX2, AUTS2

Column: 41467_2024_53295_MOESM6_ESM.xlsx-D1_IR-Unnamed_6
Genes (1606): FGGY, STK10, MAP3K5, GRAMD2A, KCNU1, CFLAR, KIAA1586, OTUD6A, IL17RD, SLC16A2, PHF20, LIF, TKT, TPCN1, BPIFB2, CSPG4, MMP15, VWCE, PAICS, SUMF2, SAXO6, ZDHHC14, GRP, GPR55, EPX, FBXO48, PLXNA2, DISC1, HAAO, FBXO27, CD180, CLIP1, ANKFN1, HADHA, CDH5, CALML5, BARHL2, H1-2, RBP3, IRAG1, SLITRK1, SHISAL1, SLC24A4, FYN, SRRM1, FAM163B, SPIDR, CELSR2, LDLRAD3, ZFP3, TMEM177, PSG5, KCNMB1, CRY2, DNHD1, C10orf90, FASTKD4, GRM4, FOLR1, CHD6, OLFM1, SCAF4, TNS3, SRARP, ANKLE2, PRSS35, GRK5, GPATCH2L, SYF2, SMAD6, GGTA1, CPQ, C3, DIAPH1, JARID2, PIEZO2, BEND7, ADAM12, SLC47A1, ETS1, AK8, GMPR, IL18, DNMT3A, FOSB, CPZ, AGT, TNRC18, PCSK6, FLNB, TMEM247, CARMIL1, GPC4, CPNE4, KAZN, PDGFB, STK32B, SLC32A1, KICS2, LRP8, CORO2A, BCL9L, IGFBP2, SETD3, AFF1, PPM1F, COL5A1, GRHL3, NNMT, CELA3B, PIK3CG, CIDEA, CTSK, NGFR, ACSBG1, PKDCC, ZCCHC13, PHYH, CCDC83, KIF17, BCKDHB, NOA1, ITGB2, SLC4A8, ADGRA2, IRX6, SPRED1, QDPR, SLC2A4RG, BAALC, MEF2A, SLC36A2, PAM, MYZAP, SYTL1, MUS81, TBC1D25, MSGN1, HMHB1, TMEM106B, BRF1, POPDC2, CHST15, BOK, FHOD3, RTL6, NR2C2AP, SBK2, TIMP3, KDM4B, SPATS1, DAB2, ZNF548, ADAMTS14, GBF1, PDZRN3, POLR1C, KCNS3, SUN1, ACSF2, ACOT12, EGR1, LOC400499, ARHGEF7, ZNF544, HMCN2, PRKCD, GYPC, RGS10, ZNF740, PLEKHG4B, RBMS3, RND3, NPHS1, MYO10, PARD3, CPNE9, SNTA1, BSND, PLEKHA2, MRPL27, CD28, SMARCA4, SSR1, DLEC1, TRAPPC6B, BASP1, KCNK9, SLC7A11, KPNA4, BPI, DPEP2, BPIFB4, GBP6, EMILIN3, ADCY5, GSTZ1, ALLC, TM9SF4, VAMP5, RAI14, PPM1N, KRTAP10-8, TSPAN2, A1BG, GAPVD1, SHROOM3, STT3B, APTX, DNAJB13, EYA1, TMEM132B, PI4KA, MYBPC3, CFAP99, SLC8A2, MAPRE1, SRXN1, FGFBP3, CMTM2, ANXA11, CDC45, THOC5, UNC93A, IL7, STAT3, ZNF536, SEC14L4, ERI3, RRM2B, KCNC1, RAB13, TSEN2, UNC13D, MAN1C1, ADCY2, AIM2, CAV1, TGM7, ACTR3B, PEBP4, FXYD4, TMEM230, RTRAF, C6orf132, MTHFD2, GJB4, PARD6G, SMYD3, ADRB1, TMEM132E, SLC45A3, GALNT2, SMCO1, TNFRSF11A, PHF21A, ATF4, MED19, NLRP12, IMPA1, CD4, SMS, CYP46A1, SLCO3A1, SLC31A2, LRMDA, FOXL1, LMBR1L, PSEN2, RAB20, PTPN5, ATG9A, PWWP3A, PPP1R3F, SPATA31D1, SLC16A7, ZNF16, DIP2A, INTS14, STARD13, ARHGAP40, LRRN4, OTULINL, RBM38, LDLRAD4, CDKN1A, USH1C, LMO1, SDK1, VWC2, TRIP13, LOC101929614, GSX2, PICK1, AIP, CHCT1, SPHK1, RFT1, GASK1A, SBF2, EDN2, NANOGP8, USP18, ADAMTS2, CYRIA, MTA3, ADAMTS9, GPR39, MDFIC, KCTD14, BMP7, MGARP, HTT, RGS6, VSIG10L2, PI15, GATA2, PSAPL1, ZNF500, BSDC1, COA1, PGF, UNC5CL, NT5DC3, SLC7A8, PPM1J, DLGAP1, THAP4, ZNF396, IL17RA, SLC8B1, TAFA5, LHX6, MMD2, QSOX2, SATB2, MCTP1, CYTL1, PLA2G2F, ZMIZ1, MAST2, ATP1B4, TSPAN5, SEC16B, CDS2, MANF, CNNM2, CCDC3, LARP1, UNC5A, CSNK2A3, THY1, SRSF6, MAL, GGA2, TNFRSF10D, MLXIPL, C10orf105, CCDC126, UST, CAPN3, SLC22A16, ANKRD33B, PRDM16, SPIN1, STYK1, ODAD3, MARVELD3, COPG1, RGS8, MRPL3, SRRM3, NHSL2, SLC39A14, SEPTIN8, DDIT4, MICALL2, ZFAND1, TEX29, CMIP, FYCO1, ANKH, DBT, SPTBN1, TGFBI, SPTB, PPFIA4, FYRD1, MAPK9, NOL9, BPTF, PLA2G3, IKBKB, CLEC16A, GNG4, CPA4, CDKAL1, ACSF3, NREP, NFIA, C12orf75, FABP3, C1orf52, SPON1, DLD, DACH1, HS3ST4, CLDN14, SS18, SPSB1, JAG1, FGD5, SECTM1, TUBA1C, COA8, GPR161, HS6ST1, P4HA3, PPOX, TCF7L2, CEP89, GPR137B, CHD1L, GPR107, MICAL3, CRY1, STX8, CCDC85C, LITAF, CCDC88B, TMEM53, DAGLA, SEMA4D, RBIS, SERINC5, POP5, ADAMTSL1, ZNF529, CERCAM, URM1, ZP1, ZNF665, FSCN3, POLA1, TMPRSS6, PPP1R3C, LIG3, C19orf12, CTBP2, FOXP3, CXCR5, ARB2A, ADIG, CD6, CSMD2, DHX38, AFAP1L2, RXRA, DUOX2, SCFD2, CUX2, CALD1, RAB40C, PKP1, PLXNA4, KLRG2, NDUFB11, F11, ZBTB7C, AKAP14, EPHB4, ZNF831, LONP2, TDRD9, NRP2, PKD1, B4GALNT4, FBXO32, LAMC2, NPHP1, TMEM184B, DTNB, TOM1L2, DIS3L, TDRD15, CTRC, ZNF239, SERTAD2, ATP6V0A1, CUBN, RAB9B, KCNA10, GSN, DAPK1, DDC, EMID1, IFT38, HMCN1, ZNF93, SORBS3, JAM3, GOLGB1, DENND1A, USP6, SLC35F2, GDF10, MYL10, ZNF254, CEACAM7, TG, ATP6V0A2, TFCP2L1, TMEM143, BAIAP2, RNF216, ARHGAP20, EMC8, KCNJ6, KIAA0040, SULF2, CCDC187, PXDN, RALGDS, RAP1GAP2, PPARGC1A, ZNF619, GABARAPL1, ARHGAP24, TXNRD1, MCM3AP, HAPSTR1, TYW1B, LMO2, ZFAT, TDRD7, GRIK3, ZNF787, LSM6, HINT3, TMEM255B, TMEM145, ZNF385A, SGPL1, RAB40B, TEX51, TSPAN7, GRAMD1A, GATA5, ERCC6, ABHD4, RBM45, POLA2, XIRP2, SMOC1, CDYL, SQOR, VAV2, TAPT1, TMEM273, POLN, OLFML3, NXN, BPGM, CCDC69, PPP1R16B, TOX2, CUL5, CPAMD8, KSR2, CCNJ, CD200R1L, CMBL, KCNQ1, TUFT1, CIROZ, B4GALT3, L1CAM, PFKP, ASH2L, POLE, ABTB1, VGLL4, CEACAM5, CAP1, LRP1, S1PR3, CHSY3, RHOB, ADAMTSL4, GGTLC2, SALL2, PIK3C2A, HIP1R, ARX, IGF1R, SLC27A4, IL18BP, ATP1B3, SNX29, FNBP1, ALG13, RIMBP2, TBC1D1, STXBP1, ETF1, GRIK2, FUT2, SPAG5, CHCHD6, GLRA1, PTP4A1, MAPKBP1, ALDH3B2, CAMK2D, MAD2L1, THBS2, SPANXN1, ALG10, KIAA1217, FMN2, LRRD1, KIF9, TLE1, AP1M1, DCAKD, CHD3, DYSF, MOV10, CFAP144, PTPRF, MBD2, CCIN, ARSI, DNAL4, ACO2, RNF130, MED8, CLVS1, BDKRB1, TNFRSF21, RASGEF1C, CYP2A6, ANGPTL2, EBF2, CCDC196, SPRED2, LMO7, CCPG1, ISX, ITGA11, GOLM1, TNIP2, NUGGC, MRPL36, BMP15, KIF6, HADHB, MSRB2, LYN, IFT43, CINP, TAX1BP3, GPAT3, TTLL11, BCAS4, CHRM3, EDNRA, RAB11FIP4, RABGAP1L, MAP7D3, ITGA9, CXCL12, SORBS2, FAM234A, PPP1R21, CDH3, CDH15, STAU2, CCDC88A, CABIN1, SLC23A2, ZBTB44, PSMD8, FUT8, ADGRL2, SLIT3, ANAPC4, CAMK2B, C3orf52, MTARC2, PER1, PTPRU, HECTD1, KRAS, GTF3C1, NRXN2, KCNQ4, TRIM32, SH3BGRL3, THEM5, LYPD6B, SRC, ADGRG1, VDR, COL22A1, HUNK, PAPPA, ZNF248, FCSK, C21orf58, TTC7A, SFXN5, CCDC80, MYO9B, PRKAB2, MYH3, TEAD1, SNAI1, ADGRD1, DDX41, SLFN13, DEF8, LINGO1, COL6A1, CPXM2, HSD3B2, DMXL2, FARP2, NSG1, NWD1, UBE2V2, RAP2B, TEP1, DTX4, ADCY7, TLL2, DCTD, RRP12, IGSF1, SIRAL2, RPH3A, LRFN2, SNX27, KCNB1, RNF145, SLC35D1, ITIH4, RCSD1, PLCE1, PSMB7, FRG2B, GATAD2A, SPATA13, TNNC2, MCHR1, MEX3C, RAD54L2, DLGAP3, SYT1, CEP83, MTRES1, SCARA5, FBXL4, GGA3, CACNA1E, UBE2QL1, RNF135, TBX6, L1TD1, MED27, CRTAC1, CHEK2, DAPK2, TMEM200C, NRG2, SACK1A, ZNF292, GALNT15, KLF5, HAND1, BCL7A, NRN1, SLC19A1, CYTH1, SMARCA2, ACTA1, GABBR2, ABCA1, PPP4R1, ADAR, GLOD5, TAGLN2, NLRC5, GPR180, AXL, GALM, EPB41L3, ZNF594, IPPK, VPS13D, SPTLC3, FBLN2, NKX2-5, MVB12A, SLC61A1, CNOT9, SPATA21, SLC6A4, QRICH2, DMAC2L, LRRC30, GPRASP1, ADAMTS16, FCHO1, SNF8, DDAH1, ACKR3, CNPY1, TMEM158, NOX5, GNPDA1, ADRA1B, SPATA31F3, ALPI, CEP350, DAB2IP, FRMPD3, RAET1L, SERPINE2, SMG6, KCNMA1, SLCO4A1, MARCO, RIN2, SLC9A8, WNK2, SPINT1, MECP2, METRNL, AGO2, F8, CLEC19A, ZNF7, FAM184B, CREB5, PXYLP1, WEE1, DIP2C, PCF11, ETFB, STX2, XPNPEP1, ALAD, KRT8, EN1, CRAMP1, ATP1A2, SYT5, SLC15A1, OR1F1, PRR12, CDC42EP4, PACRG, SLC4A1, BCAR3, STK11, TMEM17, EEPD1, OLFML2A, ELAVL1, CTCFL, ZNF185, SEC14L1, SLC39A11, TMEM248, TRIM62, MYBPC2, CHRNA9, DRICH1, COPS7A, KANK1, PRKCE, ASTN2, NDUFAF6, EML4, NDST1, TMEM128, KLK3, PRPF40B, NOVA2, PIK3R6, DAZAP2, HR, DIS3L2, OR1J2, RNF24, DENND3, ZFAND4, ZBTB40, SV2B, MYO5B, PIPOX, SPATA16, RPTOR, TSC22D3, CREBBP, FOXK1, MAP3K14, RYR3, APBB2, ABHD5, PPFIA3, KIF3C, CLEC11A, ZNF664, ANKRD13B, NOP16, TAS1R1, NAV2, SYNE2, ELAPOR1, B4GALT2, EPB41L1, PGM2, WIPF1, CBX4, UQCC6, FMNL2, SPATA6, ZNF354A, GRIK4, CCDC70, IFNA4, SLX4IP, GPRC5B, SFXN1, ST14, RAB6B, SHLD1, POLR1E, CFAP74, COBL, TENM2, CBFB, RPS27, ACTN1, NRDC, LARS2, FAT3, ZNF195, PPL, XDH, CXCR3, RALYL, MGLL, FGD4, TCERG1L, NEK6, SFSWAP, CACNA1D, KSR1, KHDC1, BAIAP3, C2orf42, OSMR, OXER1, SLC46A3, PSG1, TNFAIP2, ATP1A1, DGKD, C1QL2, NLRP1, MAP2K3, IL19, MYOM3, RBPMS, LBX1, CUEDC1, ARL4C, COL1A1, CEP70, MBP, TTC39A, RRBP1, PLAC9, ACCSL, KLF2, RCN1, KRT77, SRSF3, SOBP, PMEPA1, PRR23E, P3H4, ZNF181, PPM1H, EMCN, STIM2, ITGB5, MAPK4, PPP1CC, SLC27A1, PAX2, DRD2, ARL6IP5, IMPACT, NME4, NUMA1, NSMF, ZNF555, SMPD3, DIPK2A, KCNH2, PNMA2, THRA, YBX1, PRICKLE2, CPPED1, OSBPL2, MICAL2, S100P, CD82, ENPP6, ZBTB46, SLC6A16, FOS, FERMT1, CCDC12, FGF1, CYP2B6, IVL, AFAP1L1, ITPR3, OTOP1, ERGIC3, APBA1, ZCCHC12, CELF4, SERPINC1, TMCC1, ESYT2, KRABD3, CCDC120, URGCP, CFAP251, PDPK1, TCEAL2, BBS12, RMC1, SDC1, ITM2C, UBE2K, ATP5MC1, SYPL1, ZNF425, CAV2, RAB35, LLPH, SEMA6C, NIBAN2, MELTF, FBXO21, DNTT, C16orf89, TMIGD3, FHL1, EIF4G2, CDX4, PLEKHG3, PRMT8, SLC5A10, TANC2, EML1, MGAT5B, CCDC90B, KLHL13, FANCC, RRAD, ASPN, TBPL1, EPS8L2, EZH1, TMPRSS4, CD86, HMGXB4, TMEM185A, ITGB3, CAPN13, MESD, HGS, ANO1, SNRNP200, YWHAB, RASGRF1, FBP1, HERC1, MLC1, FAM25A, KLF4, NANOS1, MCM4, QKI, TSLIG1, SMIM17, TKFC, HCAR2, H4C5, SLC38A1, SRSF7, ZCCHC17, PRKD1, TIPE1, CIMAP1D, NPR3, CACNA1B, GALNT17, GLI2, EPAS1, LYZL1, MIOX, ZFP90, SCUBE1, LCN2, RIPOR2, AOPEP, CAMK1D, ATP11A, ITGA7, AGTRAP, TSHZ3, TET3, CARD11, MTCL1, PRKAR1B, KIFBP, OCSTAMP, PHACTR3, OGDH, UNC93B1, TMEM181, IGSF11, TRABD2B, ZHX2, SLC2A3, DUSP21, ADCY8, LRRC27, STARD9, CA12, DCP1A, PRKG1, MFSD1, ANKRD18B, LHPP, GOLPH3L, DGKZ, APPL2, PLB1, CHST8, ENO1, CFAP161, STOX2, CST9L, ESRRA, SEMA6A, DNMT3B, FGD3, HK1, SRRM4, TFAP2C, MN1, RAB41, LRRC75A, BLNK, ABHD12, FOXK2, IGSF21, HMGN3, PPCDC, MAX, SPATA31C2, SPRY4, NPR1, SEC14L5, SERPIND1, RNF150, PRMT2, XIAP, PRKAG2, TRIM6, CDH4, ATP2B2, SPMAP2, PRRC2B, TRAF3IP2, FGF13, SMIM10L3, LASP1, GNE, BCR, KCTD15, ZHX3, TNFSF4, EPHA2, ACAT1, ITPR2, FKBP6, ZNF23, NEO1, EIF5, ROBO2, MUC12, RAPGEF1, C2orf80, DDN, SSH1, MID1, ZC4H2, CASK, OR51D1, SIK3, ADAMTS15, DRD1, BMP4, ANPEP, WDFY4, TTLL1, PCSK5, MIGA2, DIAPH2, WWP2, SLC29A3, DHX30, HIC1, PRDX3, DCHS1, CIMAP2, KIN, TRAPPC8, DLG2, MBD1, STK32C, CTNND2, ZNF688, FBLN1, PRKX, TMEM8B, MFAP5, PRKAR2A, PHEX, KLK10, UBXN11, HNRNPAB, PHTF2, NPTX2, ZC3HAV1, HS3ST3B1, SNX3, GAL3ST1, LTBP1, HIVEP3, FAM43A, CAMK2G, ZMYM4, NT5C3B, HDHD2, PHACTR4, RASGRP4, NADSYN1, RUBCN, CHD8, NAV1, MSN, ZNF316, BTNL9, ITGB4, ATP6V1D, FIBIN, ACP6, SEPTIN10, MMP9, GLP1R, HOMER3, CHADL, RASSF4, GJB2, MYT1L, NR2E3, ACSL5, SORCS3, ARL6, MBL2, TGFBR3, SULT4A1, SLN, PIK3AP1, GSPT1, XKR7, NEBL, DDX18, EFNA2, EPHB2, RET, MAD1L1, SHCBP1, MYOF, PCNX1, CYRIB, ABHD10, ICE1, LAMA3, RPAP1, CHRNB3, ANKRD11, DNER, HSPG2, ZNF335, ZFHX3, PLEC, DGKI, FGD6, ZNF518A, MYO7A, RHOBTB3, IRF2BP2, MYLIP, LRCH1, COX4I1, VSTM2L, S100A10, GFOD1, ARAP3, TICAM1, SCN5A, SULF1, SYNDIG1L, CARF, BAZ2B, PAPLN, CALCR, ROR2, ATP10A, BCOR, ARNT2, VAPA, GARIN1A, SLC38A9, PLLP, TRAPPC9, EIF4A3, KIF26A, STK40, ESR1, SFRP2, MUC16, BRWD3, ZNF575, DKK3, NEDD4L, SFRP5, CEP162, RFESD, DAB1, IQCJ-SCHIP1, LY6D, MIER2, MCM5, FNTA, AKAIN1, PXMP2, CARD8, TRPM4, TIA1, EGLN1, AXIN2, LPIN1, SLC22A6, ZSCAN5C, BIRC6, ACACB, PAMR1, CPNE8, RUNX3, ZNF362, CABP1, TASOR2, MYL12B, RBM47, ANXA8, NKD1, NDUFB2, SEPTIN12, FHAD1, PRPSAP2, IL40, SYNDIG1, BBC3, ENG, SOX11, RNF213, RHOBTB1, TTC28, ZNF568, GREB1, CEP76, NFATC2, ADAMTS10, EFHC1, MEIS2, MRPS18A, RAB44, PLEKHA7, CFAP46, DDX20, RSU1, SESTD1, ZNF296, COL14A1, ZNF462, RASGEF1A, ST3GAL4, GCLC, ACOX3, MAEA, AMPH, TEKT3, CDRT15, GABRA3, C1QB, GPBP1, DHRS7B, COL23A1, MOS, COPS8, ZNF341, BBS5, LRRK1, UBE2D3, C20orf204, DNAJC11, SYT10, ROCK1, PGS1, POU4F2, ZNRF4, FST, VAMP4, PHYKPL, NUPR1, CPM, MDFI, FEZ1, ADCK1, WWC1, ST3GAL3, MSI2, PAQR8, EVC, CBLB, PNPLA6, DDX6, KRT3, SMAD3, SPSB4, RAPGEF5, LY6K, CCDC57, TBX18, EML6, TMEFF2, ABCC4, FJX1, SCAF8, IFFO2, MYBPHL, NUP62, LHX3, XXYLT1, CD99L2, FAM171B, ABCA4, CNTNAP2, HBQ1, TNS1, PDCD11, CLU, ZNF652, AOAH, APMAP, AFAP1, BICDL1, KANK4, TALDO1, GALR3, TAL1, RRM1, SPP2, NPAS3, CRTC3, SYNJ2, ZXDC, CBLN3, KLHL29, SAE1, HLCS, CFAP77, ZNF684, OCA2, SLC5A1, BARX1, BUB1, CCDC40, INSR, MCUR1, MYO1G, PTPRN2, GRID1, TRAIP, JPH2, PIGV, FAM193A, LSR, SPC24, CD109, PRPH, IVNS1ABP, H2BC4, PXDC1, FHIP2B, ITPKA, TEX264, MVB12B, SIL1, FAM167B, CACNA2D3, IQSEC1, ECE1, IDH3A, TEX13C, LRRC2, IL10RB, RHBDD1, OR8B8, CRISPLD2, GET1, NDRG1, ZBTB49, NEK5, ALKBH8, ITSN2, AMZ1, ATP2A3, EEA1, CYP17A1, CLASRP, ARHGAP39, TBC1D7, NUP85, CCM2L, MOB3C, TFB1M, GNB2, NBAS, HMBOX1, GLIS1, FRMD4A, AURKC, LVRN, CFAP65, TGM3, TRIB2, GRM6, CGN, KMT2D, ZCCHC14, KIAA1549L, PLCG2, S100A9, AWAT1, FRY, FAM168B, UBE4B, ITPKB, BNC1, MATN4, NOD2, EIPR1, KDM1A, ENTREP1, SLC9A7, APOL3, OAT, PDCD6, KIAA1549, SMOC2, DPYSL2, KCMF1, IER2, TMEM108, RAB27B, RAF1, CERS2, KCNK2, ZDHHC3, PLEKHA6
